Paper: PMC12704389
Gene lists read by software from the paper's tables and supplementary files (Rummagene). Names were converted to human gene symbols, whatever the organism studied; row order is not kept.

Column: main.nxml-Table_2-Genes
Genes (5): CDC42, KRAS, MET, PTPN11, TGFB3

Column: mmc3.xlsx-Sheet1-Supplementary_Table_S3_Common_190_upregulated_genes
Genes (186): ACE2, ADAM12, ADAM17, AKAP9, ALMS1, ANGPT1, ANXA5, AOC3, APP, ARHGEF10, ATM, ATP6AP2, BAZ1B, BBS1, BBS9, BCL2L1, BLM, BRCA1, BTK, C5AR2, CAPN3, CASP1, CC2D2A, CCR2, CCR5, CD36, CD38, CD86, CDC42, CDC73, CDK1, CEP290, CFB, CFH, CNR1, CYBB, CYP2C9, CYP2D6, CYP2E1, CYP3A4, DARS2, DCLRE1C, DICER1, DMPK, DNM1L, DOCK5, DYNC1H1, DYRK1A, E2F4, ECE1, EFHC1, EHD1, EPAS1, ERCC4, ESR1, EXO1, EXT1, EYS, FAM135A, FASLG, FBN1, FLCN, FN1, FNIP1, FUS, GATA1, GCKR, GFPT1, GK, GNRH1, GPD2, GTF2I, HECTD4, HGF, HK1, HP, HTR2A, IDS, IFT54, IGF2BP2, IKZF1, IL2RA, IMPG2, INVS, ITGA2B, ITGB1, ITGB3, KIF1B, KLC1, KPNB1, KRAS, LAMP1, LCAT, LDLR, LMNA, LNPEP, LOX, LRIG2, LRP6, LYVE1, MAPK8, MDM2, MEF2A, MET, MKI67, MLH3, MMP8, MPZL1, MTOR, MUTYH, MYBPC3, MYH3, MYO9A, NAT2, NDUFS4, NES, NFE2L2, NLRP1, NLRP3, NOX1, NPHP1, NR3C1, NRF1, NRG1, NRP1, NSD1, NUS1, OAT, OGT, PAPPA, PDE3B, PDGFRA, PECAM1, PF4, PHF3, PIK3C3, PIK3CD, PIKFYVE, PINK1, PKD2, PON1, PRKAA2, PRKAR1A, PRKG1, PTGS1, PTPN11, PTPRC, PTPRD, RABGAP1, RAD50, RASA1, RDH11, REST, RHEB, RPS6KB1, SBF2, SCARB2, SETX, SHC1, SHOC2, SLC12A7, SLC16A1, SLC4A1, SLC4A4, SMARCE1, SORBS1, SOX9, STAT1, SUN1, SYNE1, TARDBP, TBC1D5, TGFB3, THBS1, THBS2, TIE1, TOP2B, TPM1, TRAM1, TRAPPC11, TRPM6, USP48, USP9X, VCAN, VCPIP1, WNK1

Column: mmc5.docx-0-Therapeutic_Targets
Genes (9): CDC42, EPAS1, FLCN, HGF, KRAS, MET, PIK3CD, PTPN11, TGFB3
